Paper: PMC11806682
Gene lists read by software from the paper's tables and supplementary files (Rummagene). Names were converted to human gene symbols, whatever the organism studied; row order is not kept.

Column: 13027_2025_640_MOESM1_ESM.xlsx-gene66_mr_result-gene; 13027_2025_640_MOESM1_ESM.xlsx-gene66_mr_result-ID; 13027_2025_640_MOESM1_ESM.xlsx-gene66_mr_result-id_exposure
Genes (66): MPL, CRTAM, FEZ1, CNRIP1, PHF24, RCVRN, RELT, C10orf105, TPSB2, SLC22A15, RNF175, P2RX1, F5, MAN1A1, CD1C, SPINK2, TRMT112, MAP4K1, SERPINB2, TMT1A, SLA2, MSRB3, AKR1C2, KLHL35, CERS4, SMIM14, GIMAP5, FAM50B, LPCAT1, SLC39A10, HLA-DRB5, HVCN1, KCNMA1, ATP13A4, RNF39, SOCS2, ST8SIA1, CCNA1, MAP1A, SLC18A1, GIMAP6, ATP1A4, CD1E, TMEM59, MYOM1, GSTM2, HECW2, PTGDR, CTSS, CYP26B1, SLC1A5, NCF1, LILRA4, GPBAR1, ENPP2, OPRL1, CASQ1, DAAM2, GBP3, ANK3, VEPH1, MPP2, FBXO32, LRRK2, LIPH, PLCL2
